Paper: PMC11269577
Gene lists read by software from the paper's tables and supplementary files (Rummagene). Names were converted to human gene symbols, whatever the organism studied; row order is not kept.

Column: 41598_2024_Article_66471.nxml-Table_4-Proteins_associated_with_TCSS_n_186
Genes (18): CD38, SMOC2, CD300C, NGF, VWC2, SCARA5, SCARB2, UNC5C, EFNA4, EDA2R, JAM2, CD300LF, ACVRL1, MSR1, TNFRSF21, TNFRSF12A, LAYN, CDH3

Column: 41598_2024_Article_66471.nxml-Table_5-Unnamed_0
Genes (9): ACVRL1, JAM2, EFNA4, LAYN, TNFRSF12A, UNC5C, CD38, SCARB2, CD300LF
